Gene lists read by software from the paper's tables and supplementary files (Rummagene). Names were converted to human gene symbols, whatever the organism studied; row order is not kept.

Genes (9): F7, CD1A, CD4, C3, C4A, F8, SLC25A5, SLC10A4, F3
Column: Table_1.docx-0-Unnamed_1
Caption: Click here for additional data file

Paper: PMC9067320
